Paper: PMC9264913
Source: Rummagene, which extracts columns of genes from supplementary tables. Genes are given as human symbols even where the study used another organism, and not in the table's order.

Column: cancers-14-03159.nxml--Unnamed_0
Genes (17): ADGRA2 ATRX BRCA1 CDK4 CDKN2B CREBBP ERBB2 FAT1 FGFR1 FRS2 KMT2C MAP2K4 MDM2 PALB2 PTEN RB1 ZNF703
